Paper: PMC12659632
Gene lists read by software from the paper's tables and supplementary files (Rummagene). Names were converted to human gene symbols, whatever the organism studied; row order is not kept.

Column: cop-2025-0016-0001-548442.nxml-Table_1-Gene
Genes (10): ATM, EGFR, EZH2, FGFR2, GNA11, GNAQ, GNAS, IDH1, PTEN, STK11
